Paper: PMC6196585
Source: Rummagene, which extracts columns of genes from supplementary tables. Genes are given as human symbols even where the study used another organism, and not in the table's order.

Column: or-40-06-3323.nxml--Gene
Caption: in the results of the TaqMan® Array 96-well Human WNT Pathway Plate assay (CTNNB1, **Table I**)  Relative expression levels of Wnt signaling pathway-associated genes in BGC-823 cells post-transfection with β-catenin siRNA or a miR-194 inhibitorCTNNB1TCF7KREMEN2FOXN1SFRP4PITX2SFRP1WNT4MYCDKK1WNT11AXIN2FZD8NKD1LRP5SLC9A3R1WNT7BCSNK1G1SENP2FRZBPORCNFZD1WNT5ACSNK2A2WNT5BFZD4PPP2R1ALEF1CTNNBIP1TLE3PPP2CACSNK2BCSNK1DDKK3FZD7FZD10FZD6DVL1WNT6FZD9CSNK2A1EP300DVL3APCDVL2AXIN1PYGO1KREMEN1WNT10BWNT2BGSK3ATCF7L2CSNK1G3TLE2TLE4LRP6TCF7L1CBY1FRAT1CSNK1A1FZD2CSNK1G2RHOUTLE1FBXW11WNT9AWNT10AWNT1GSK3BFRAT2NLKTLE6BTRCPYGO2WNT8AFZD3WNT7A
Genes (77): WNT5A, PPP2R1A, DVL2, WNT5B, KREMEN2, DKK1, PORCN, FRAT2, PYGO2, CTNNBIP1, BTRC, CSNK2A1, FZD9, WNT8A, WNT1, FZD3, FBXW11, CBY1, FRZB, NHERF1, KREMEN1, CSNK1G3, CSNK1D, EP300, CTNNB1, TLE6, TLE2, FZD2, FOXN1, MYC, LRP6, CSNK2B, WNT11, SENP2, CSNK1G2, LEF1, WNT4, TCF7L2, APC, AXIN1, DVL3, RHOU, WNT6, FZD1, TCF7, CSNK1G1, WNT7B, WNT10A, CSNK2A2, NKD1, PPP2CA, TLE3, WNT2B, WNT10B, FZD6, WNT7A, LRP5, PITX2, SFRP4, GSK3B, NLK, TLE4, FZD4, FZD8, GSK3A, WNT9A, DKK3, AXIN2, FRAT1, FZD7, FZD10, TLE1, SFRP1, TCF7L1, DVL1, PYGO1, CSNK1A1
